Paper: PMC9871320
Gene lists read by software from the paper's tables and supplementary files (Rummagene). Names were converted to human gene symbols, whatever the organism studied; row order is not kept.

Column: mmc5.xlsx-FDR_0_05-Genes_ENSEMBL; mmc5.xlsx-Fold_1_5-Genes_ENSEMBL; mmc5.xlsx-Fold_2_0-Genes_ENSEMBL
Caption: were significantly modulated in mesenchymal cells put in contact with the mouse jejunal enteroids (**Supplementary Table 5**)  Supplementary Table 5
Genes (1197): TRIB1, ACSS2, SLC35D2, TMEM38A, HES1, CAVIN3, IL17RE, RSPO3, WDR27, RBM3, CMPK2, ABCC3, FZD10, WSCD1, GSR, MAP6D1, BCL2L13, CHRM2, VWA5A, KRT17, XBP1, FGF5, RAI14, GFRA2, IL32, NIPAL3, GALNT10, AGT, ARID3B, VASH1, DSE, NCEH1, ACKR3, KLLN, ADAMTS1, OBSCN, HOXB5, ADGRD1, CCDC121, NKX3-2, GDNF, ITSN1, WFDC1, MAP2K3, CTHRC1, TLR3, PAWR, ISYNA1, IGF1R, TMEM158, KCNK3, SVIL, STRA6, LYPD1, ADGRG1, LDAF1, GBP1, GDF15, TIAM1, BMF, EDA2R, FERMT2, GAS6, APBB2, PTGDR2, NEGR1, BMAL2, COL6A2, EHD3, SPAG4, EIF5A2, SMURF2, ENPP4, INHBB, TMEM100, AMPD3, SLC19A1, GPR37, GREM1, FRZB, HMGA1, COLEC10, ENOX1, CPM, ADI1, SHISAL1, LRRC56, FZD6, AHNAK2, CAMK2D, SPTB, NRK, EPHX4, WWC2, GFRA1, BOK, TMEM132A, TPM2, N4BP3, SECTM1, FUCA1, MSRB3, MAP3K20, EDNRB, FOXQ1, CLIP4, PTGFR, FBXW7, ARHGEF6, EFNB1, CDCP1, MEX3B, CTXN1, SYNGR2, EFNA1, DACH1, AP1S3, CFTR, ENHO, TMTC4, CRMP1, RAB37, GDF6, TNXB, NABP1, TXNRD1, MYL9, PDLIM7, SUSD5, RGL2, VEGFD, SLCO4A1, CPXM1, ATL1, SLC16A14, FSD1L, LHFPL6, ACTC1, GALNT16, PFKP, PARD3B, RTN4, STEAP3, UCHL1, CACNA2D1, RCAN3, GLRX, COL4A5, KCNE3, EGR2, LPAR3, SLC8A1, WNT4, PAG1, ADGRE2, PLCB1, C14orf132, TMTC1, SERPINB8, TFPI2, GPC2, PAPLN, PTP4A3, ID3, CHST15, TMEM178A, RFX8, POU2F2, TLE6, EFCC1, TMEM192, WDR1, FGD4, MYCN, ATOH8, INHBE, NBPF3, SPRED2, BTG1, TPM1, PRSS12, CCN4, ARPC5, FHL1, GEM, TMBIM1, PDLIM5, TJP2, MMP14, HSPB7, DUSP10, RAP1GDS1, NQO1, KCNJ2, LAYN, PTCHD4, SMOC2, GIPR, CSRP2, LDB2, PHLDA1, DDHD1, HIP1R, EHD2, SOX5, SLIT3, PTGER1, MYO16, EPHA5, RAP1GAP, BTG2, SETBP1, SLC16A1, RPH3AL, DOCK6, SLIT2, SCD5, FBXO21, C11orf96, ANPEP, NLRP1, BCL2L11, CCDC80, ST8SIA4, MEX3A, NFKBIA, OSR2, PDE3B, BDKRB2, GSTM3, DIPK1A, F2RL2, COL28A1, EXOC3L1, MCU, KCND3, PLPP3, LMO7, JUP, DNALI1, TUBB6, MCAM, LOXL4, HAPLN1, DUSP4, RORA, SNCAIP, ITIH3, ANXA2, LAMC3, SLC44A2, CCN2, NT5C2, ACTA2, SSTR1, CYB5A, H1-10, IGDCC4, CD55, CTNNB1, SHROOM1, SGMS2, KLHL4, FAM89A, GAS7, GPX3, MGAT4A, DENND3, TMEM43, TCF4, MCC, PROCR, HEG1, SYNC, OAF, COTL1, HECW2, PIK3R3, MUC12, NCAM2, SH3PXD2B, ARL6IP5, SERPINB9, POLR2L, COL5A1, KREMEN1, ANK2, PPM1H, LYG1, ST8SIA1, TRIM62, XPO6, C1QTNF7, TLE2, BAMBI, GREM2, ASPHD1, HS6ST2, KDM5B, ACOT7, CLTB, PCDH9, GPR176, BNC1, F3, ZAP70, TFR2, VAV2, HRH1, SOX4, SLC38A3, HEBP1, APOL4, ELN, STBD1, RAB3B, OSBPL1A, ATP8A1, SERTAD4, UTRN, HAS2, CNTFR, INSYN1, ID1, FXYD2, ARMC9, CCDC170, IQGAP2, DNAJC12, LY6K, ELOVL1, COPZ2, ADAMTS19, GBE1, ELL2, HOXA2, PPP1R3C, TPM3, ZSCAN2, RBM24, SLITRK6, EIF4E3, FLNC, GMPR, MTARC2, HACD2, SEMA3F, PTCHD1, AMOTL2, STK32B, SLC43A2, HACD1, BST1, PMEPA1, LAMA5, GGT5, SNX7, SIM2, ELFN2, CYTH4, TMEM65, ANGPT2, NQO2, PPFIA4, PRXL2C, VAMP5, CHI3L1, STXBP6, GRID1, MEAK7, CH25H, BMP3, UNC5D, OTULINL, TMEM204, DMKN, ATG16L2, AHDC1, ARHGAP22, TP53INP2, TMEM132C, FMNL1, KCNQ3, ALDH5A1, KCNMB2, FSTL3, CORO1C, ID2, RALGDS, CNTNAP3B, NCALD, CORO2B, MTARC1, PXDC1, FAM53B, HERC3, COL6A3, CXCR4, LUZP2, ACER3, CYS1, DPYD, VASH2, CSRP1, LIMS2, PROX1, ARHGEF3, SLC38A4, TMEM200B, ADCY9, ARL4C, HMCN1, NACC2, CRISPLD2, MFSD6, ASTN1, LRRC15, EXOC6, ARHGAP32, CTTNBP2, ADCY4, PARVA, PPP1CC, TIPARP, NRGN, FGFR4, CNKSR3, CRELD1, FOSL2, C1GALT1, BGN, DSTN, HERC6, SMIM3, SORCS2, TMOD1, MICALL1, C1orf226, CA2, CHRNA1, RIPOR3, ALCAM, LTBP4, CYP1B1, DDIT4, ZC3H7B, CD59, GALNT3, IL18R1, SAMD4A, IGF2, RASL12, AHNAK, ARRDC4, COLEC12, NPR3, CFL2, SEMA3E, ZNF536, GREB1L, HTATIP2, TNFSF18, FBXL22, CHST1, TMEM52B, KLF6, SMS, HTRA3, MYO7B, HSPB1, ADCY7, SESN1, KDM6B, CHRM3, CFAP44, QPRT, TBC1D2B, CCNJL, LRRN3, LCP2, TET3, ADGRL3, ARHGEF37, TCTN1, NMI, PITRM1, TUBA4A, RGS17, LNX1, PLXNC1, ATP8B1, ENDOD1, ANKRD29, BMP4, DUSP1, CTSC, CAP2, ACE, CCN1, RARB, PLEKHG4B, ANO1, KLF9, CYTL1, PCBD1, NDNF, LLGL2, G6PD, COL21A1, HOXB3, POPDC3, N4BP2L1, HPGD, SLC9A7, B4GALNT4, DCN, CILP, KCNIP1, MTCL1, CAVIN1, GBX2, ADAMTS4, CLCA1, IFIT3, TBL1Y, FMOD, MYO1C, RANGAP1, C4B, CABP1, GPRIN2, PPA1, C5AR1, SOX6, RND3, MME, PTDSS1, FMN2, NTRK3, MED12L, EPG5, ODAD4, ADGRL4, AQP1, PVR, DIO2, IGFBP1, ELOVL2, PTPRE, COL6A1, SLC27A6, SLC12A8, ARHGAP23, USP3, LMO2, PTGIS, PSG5, PCDH7, LEFTY1, SH2D4A, AFAP1L1, ADK, ICOSLG, FKBP1B, FNDC1, PCYT2, RAB30, ANTXR2, IL13RA2, SEMA4C, AK5, BRINP2, ANXA8L1, CES1, BRSK1, MMP15, HSPB8, LRATD2, APOL2, ADAMTS5, EEA1, FLRT1, PRDM8, RCAN1, CNN1, TEAD1, NOS1AP, ZYX, FBLN5, AREG, EPB41L3, WNT5A, COL7A1, TLCD2, ETS2, LRRTM1, APELA, ENC1, CX3CL1, CYSLTR1, CAB39L, LRRTM2, CBLN2, TNFSF10, DENND2B, VCL, RASGRF1, IL1B, ZNF503, RBP1, SERTM2, HMCN2, ARSJ, ANO4, SHISA3, BANK1, SYT17, ABCG1, TGFB1, EPHA7, SH2D5, GPRC5A, NRG1, TFAP4, MYL12A, SH3RF2, CHL1, DUSP6, SGMS1, LEF1, TAFA5, EPB41L5, HERC5, AVPI1, VSTM2L, CLU, DAB2, RASL11A, PRRT2, COL14A1, GALNT13, QSOX1, MYO1F, SH2D7, ARHGEF4, BASP1, IVNS1ABP, SH3TC1, PRPS1, GREB1, EMID1, IL18RAP, ANKRD1, PBXIP1, ADAM15, CLEC2D, CCL11, NLGN1, MMD, MANSC1, SPON2, BBC3, SEL1L3, SYBU, KIF17, NAAA, MDFI, BMPER, SH3TC2, TBC1D2, IL6R, TMEM92, RTN1, TBX3, KAZN, GALNT15, DTX1, ISLR, ZSWIM5, TMEM132B, SORBS3, SVIP, RARRES2, ZFTA, BBLN, TRHDE, NAV2, CD44, ADCY3, FBN2, SBDS, CDC42EP3, ZNF804A, PLCB4, HACE1, LACTB, PRRX2, CXCL10, ZNF438, COLGALT2, OLR1, PPARG, INSYN2A, PYGL, CAPN7, MYL6, PEA15, SLC25A4, PLK2, HS3ST5, PTGER3, ASGR1, UNC5B, CARMIL1, THBS1, MAB21L2, ITGA10, C2CD4C, DDAH1, PCDH17, MTUS1, KAT2A, DPP4, TGFB2, METRNL, ALDH1A2, CRYAB, COL27A1, LBH, MDGA2, AFF3, ISLR2, MS4A7, ASPA, ETV1, ERMP1, NMT2, ARHGAP17, SERPINF1, TALDO1, A2M, TRPM2, PPP4R4, LFNG, TSHZ2, JUNB, ARID5B, SHC2, PROM1, VEGFC, F2R, CNIH2, DRC11, BMP8A, EFEMP1, NLN, ALDH1A3, GADD45G, NECTIN3, SCN9A, GLS, SLC16A7, SYDE2, SMOC1, CDH4, MYBPC2, APOD, PLPPR4, PHTF2, GSG1, ENG, PARD6B, FLRT2, SDK1, TSPAN14, SERINC2, ECE1, OR2W3, TSPAN2, LRP4, RCOR2, TRPC6, CST1, SLC22A17, GCLM, COL11A1, C6orf132, KCNK17, ATP11C, COL4A6, TESC, ZEB2, LAMC1, RAC2, ABHD17C, ADGRG6, ROCK2, ADAMTS17, C1orf21, C1QL1, SRPX2, GLP2R, AKAP6, PDE4C, NPC1, HSD17B2, MYO5A, NTN4, FXYD6, ALPL, EHD1, PANX2, SDK2, WDFY1, SEMA6A, SYT15B, MAP7D3, RALGPS2, ENPP5, CSGALNACT1, LRP2BP, CDK15, PIK3CG, CYB5R3, CELF2, LASP1, ADAMTSL5, VANGL2, ALKAL2, ACACB, CASZ1, SMIM43, GNG2, MATCAP1, SP5, FAIM2, MUSK, TMEM119, FSTL1, BMP5, THBD, NDST4, TSPAN6, NCAM1, PTPN14, TMEM47, HIC1, SWAP70, GRIK2, GATA6, ACTG2, BMP7, SBK1, MMP10, OLFML2B, CHST7, HSPB6, ARSB, SEPTIN3, CCBE1, NT5E, CIB2, EFCAB12, SALL1, LAMA3, SNTB1, HERC4, TRIM47, CALHM5, PLXNB3, PSG1, ACAT2, WDR54, LRP11, GPR153, GADD45B, KCNS3, GLIS1, NOTUM, TARS3, RGS6, MYPN, MITF, SCN7A, CTSK, TNFSF15, NECTIN1, SYNPO2, NFASC, PDK4, TMOD2, PFKFB4, LMOD1, PLTP, ARNT2, CAMK1, EXOC6B, RFTN2, PDE2A, PDGFRA, LOC102723996, PTGDS, ARHGAP25, CLDN11, SLC7A11, PDGFD, SERPINB2, CHST11, COBLL1, APBA1, GJA1, TNFSF11, GPC3, ECHDC2, RYR2, CNTN3, HSPG2, ABCC1, PTCH1, INKA2, THSD4, ADRB2, S100A10, CST2, AIFM2, MGST1, TNIK, TUBB2A, ID4, CDH2, STAR, KIAA1217, GCLC, RRAS2, MAP2, ZNF521, SMAD9, MAOA, C3, HR, PTPRQ, OSGIN1, PLAT, SYNGAP1, ME1, MYLK, RSU1, DENND5B, PNPLA4, CAV2, SMIM31, TENM3, DSEL, GPSM3, CRISPLD1, ADAP1, SGCD, SLC51B, PLA2G4C, AK4, C22orf31, CYBRD1, IRS2, FZD4, ADARB1, STOM, DERL3, OXCT1, AEBP1, KLF5, LRRN4CL, HSPA2, CTSS, HSD17B6, LPAR1, SLC2A5, CFAP92, PRSS35, ANKRD16, FLNA, CD47, CASP4, DNM1, VEGFA, NNAT, LRRC2, PPP1R14A, ALDH3B1, ADAM33, TTC39C, KANK1, TRIM58, BRIX1, ZEB1, ANXA3, FKBP10, RHOBTB3, PAQR5, CADM4, VGLL3, FADS3, KCNK5, MASP1, SLC9B2, HMSD, TSPAN33, SPRY1, KBTBD11, MMP1, TAOK3, ACTB, ADRA1B, MAP2K6, NTNG2, DLL1, NID2, ARAP3, PCDH12, SLC46A3, EZR, PIEZO1, ATL3, SOX9, OPCML, PTPRO, LPP, RCAN2, SPOCD1, ZNF667, ZBTB46, GMFG, SYTL4, SARM1, PRDX1, VCAN, SERPING1, NCKAP5, TRNP1, TRIL, STC1, PSD4, SLCO2A1, GCAT, ATP8A2, CAMK1D, HHEX, PMP22, MID2, C1orf198, SLC7A14, TRAM1, PPME1, PTEN, CD82, RESF1, GASK1B, AKAP12, BATF2, JPH2, RAPGEF2, PLEKHG1, PXDN, GPR39, SGTB, STX11, NHERF1, PXK, CEMIP, ACTN4, TANGO6, FGL2, CACNA1G, CD24, GPR150, SEMA4D, GNG11, CORO2A, NR5A2, KCNN3, CRIM1, IL1R1, CTSH, BAIAP3, PDIA4, AMY2B, TAGLN, MBNL1, LRRC32, CHST3, HILPDA, NAV3, SCUBE1, PLOD1, HAP1, CNIH3, HPCAL1, INAVA, DKK3, PDZD2, MARCHF4, NRIP2, CBR3, SH3BP1, LPXN, CAMK2N1, DOC2B, LAMB4, ADGRL2, PREX1, MFAP4, ADAMTS2, IL7R, TDRD7, CD14, EMILIN1, AOX1, P3H2, ANKRD50, RAB11FIP1, NSG1, SYNJ2, GPR17, TTC9, EPHB6, MPZL1, SETDB2, ANGPTL4, IGFBP2, ALDH1A1, GCNT4, ANKRD13A, MFAP2, TEAD4, SALL4, INSC, C1orf115, MFHAS1, TCTA, LRIG1, PIEZO2, TXN, ANXA1, GLI1, MARVELD2, DCHS1, AGTR1, BHLHE40, ALPK2, MAMDC4, UCN2, GALNT18, THSD7A, ADAM9, UGCG, APOE, RFX3, PCDH11Y, MYO1B, PCGF5, NEXN, SLC44A3, C12orf75, RPS6KA1, CHST2, FAM124A, NETO2, NRBP2, TACR1, SLC35G2, FIBCD1, SORT1, RFTN1, IFIT2, CNTNAP3, EGLN3, TRABD2A, PHLDB2, HABP4, MMP11, CACNA2D3, LMNA, PHACTR2, ZP1, NFKBIE, CARD16, SLCO3A1, P4HA1, ADGRF5, TREM1, FBXO32, MYL12B, SNX24, NR4A2, GRIP1, CDHR3, VSIR, CAPG

Column: mmc5.xlsx-FDR_0_05-Genes_SYMBOL; mmc5.xlsx-Fold_1_5-Genes_SYMBOL; mmc5.xlsx-Fold_2_0-Genes_SYMBOL
Caption: were significantly modulated in mesenchymal cells put in contact with the mouse jejunal enteroids (**Supplementary Table 5**)  Supplementary Table 5
Genes (1197): CCNJL, NIPAL3, DCN, TMEM158, PEA15, ADGRL3, GLS, KAT2A, RCAN3, ZNF536, ARHGEF3, WDFY1, BMPER, MTARC2, CDK15, GADD45G, MFHAS1, CLU, HPGD, ARHGAP17, GATA6, ALDH1A3, FAM53B, HAPLN1, INHBE, NFKBIE, HILPDA, TRAM1, DKK3, INAVA, COL11A1, HTRA3, BMP3, MTCL1, CD47, HOXA2, SLC9B2, TACR1, BMP5, ADAM9, RBP1, MICALL1, ATP8A1, NOTUM, CARMIL1, PPP1R3C, ATL3, HACD2, PRDM8, DENND3, IL18RAP, ANXA1, PLA2G4C, CTSH, THSD7A, PRRT2, EFNB1, DMKN, SERTM2, ADAMTS5, COL28A1, TCTN1, MFAP2, ARSB, RTN4, COLEC10, KBTBD11, CHRM3, C1orf226, PXDN, NRK, ANPEP, PLEKHG4B, CARD16, JPH2, EZR, CAV2, CPXM1, PPM1H, MYO16, TFAP4, CAMK1, LRRN3, CFAP44, DIO2, UTRN, CAB39L, EXOC3L1, MMP14, GPRIN2, SYT17, DIPK1A, TLE2, ECHDC2, STK32B, NAV2, FBXO32, PVR, GLRX, HIC1, DPYD, PROM1, FSD1L, CHST15, ADARB1, SSTR1, TARS3, ENPP5, ZNF503, PXDC1, SALL1, NEXN, NDST4, LPAR3, MEX3B, GBE1, CNTN3, FSTL3, PLTP, FLRT1, EGLN3, GPR153, CRYAB, AK4, RPH3AL, PPARG, MCC, CRELD1, RPS6KA1, ATG16L2, AQP1, CD14, APOL4, CSGALNACT1, SCN9A, MBNL1, GPR39, ANTXR2, NAAA, WSCD1, TSPAN6, ENG, IL7R, XBP1, PDK4, GCNT4, PHLDA1, RCAN1, MUC12, FLNC, FBXW7, ID1, TMTC1, MAP2K6, ABCC1, VASH2, LCP2, PDGFD, ATL1, BMP4, GALNT15, TAGLN, BAIAP3, ELN, SERTAD4, A2M, DOC2B, CTSC, TMEM52B, PTPRO, CNKSR3, AFF3, ADAM33, SERPINB8, TLCD2, CYB5R3, PCDH9, ADAMTS19, IL6R, CDH2, GALNT10, LMO7, LOC102723996, RAPGEF2, HSPB8, CHST7, RFTN2, SMIM3, PTPRQ, CDH4, VCL, ISLR, CAPN7, PPP1R14A, HES1, SARM1, MARCHF4, GJA1, CLIP4, ACAT2, THBS1, OAF, ARHGEF4, CAMK2D, PLOD1, SMS, FBXO21, LHFPL6, DDIT4, PDIA4, NAV3, MYO1C, RALGPS2, NFASC, TMEM192, C11orf96, AKAP6, SBDS, ABCC3, TMOD1, QPRT, SLC43A2, IL18R1, CAVIN3, PPP4R4, LIMS2, BOK, CYSLTR1, GMFG, SLC7A14, MYBPC2, TLE6, PHTF2, SNX7, KCNK17, PLCB1, CHRM2, CTSK, SYNC, HSD17B6, SESN1, G6PD, NETO2, SETDB2, HIP1R, TRIB1, HOXB3, ARPC5, SMIM31, TMBIM1, NHERF1, HSPB7, CILP, LRATD2, ZP1, SLC22A17, CORO2A, RBM24, C4B, DUSP6, RALGDS, NFKBIA, NABP1, PCBD1, EPHX4, ANO4, ELFN2, ZFTA, SLC16A1, NECTIN1, ANO1, NLRP1, BASP1, PLXNC1, SLC9A7, TMEM204, NR4A2, PREX1, RARRES2, COL5A1, TESC, ZNF438, AVPI1, PDE3B, ARID3B, SBK1, OR2W3, HS6ST2, DOCK6, KLF5, SEMA4D, SORCS2, RARB, RESF1, GALNT16, ZC3H7B, HRH1, ALDH1A2, MMP15, C1QTNF7, GREB1, TXN, TALDO1, PLK2, TLR3, ADGRL2, SERINC2, EFNA1, RSPO3, TRIM62, ATP11C, PIK3R3, GSTM3, BMP7, CA2, C5AR1, F2RL2, TPM3, ADGRF5, RFX8, BGN, MFSD6, GPR37, LRRC32, PYGL, LAMA5, C22orf31, CRMP1, SGMS1, BRSK1, CAMK2N1, ICOSLG, ADAM15, SLC35G2, GPC2, ALDH5A1, ARRDC4, ZSCAN2, PLAT, CEMIP, ADCY9, WFDC1, P4HA1, PTGDS, PTCHD4, LEF1, ATOH8, TRIM58, SCD5, BDKRB2, VSTM2L, SLC8A1, CLCA1, CD82, PANX2, STEAP3, PITRM1, HTATIP2, LAYN, FKBP1B, TUBB6, SUSD5, ZNF667, STOM, C1QL1, SYDE2, PAPLN, EFCAB12, GPR176, F2R, CTHRC1, HSPB6, H1-10, C1orf198, EPG5, FZD6, LMNA, SHISAL1, COPZ2, SMIM43, CTSS, CMPK2, PDE4C, MTUS1, AHDC1, OLR1, CBLN2, MMD, TRNP1, APBB2, MYO7B, AOX1, PTGFR, HSPB1, LPAR1, NRIP2, KANK1, HSPG2, RANGAP1, SYNGAP1, ST8SIA1, PTGER3, SMAD9, MID2, LEFTY1, MYLK, SGCD, MCU, GASK1B, ABCG1, GREB1L, SHROOM1, HABP4, SLC16A14, NLN, NQO1, SLC38A3, DDAH1, CRISPLD2, PTCHD1, CDHR3, DCHS1, COL27A1, HMSD, EPB41L3, SIM2, GCLC, RAI14, PARD3B, VGLL3, PTGIS, SEMA4C, AFAP1L1, KCNN3, TSPAN33, SH2D5, GCLM, OLFML2B, HECW2, HR, TSPAN2, NRG1, IL17RE, SOX4, CIB2, MATCAP1, CSRP2, HMGA1, SYNJ2, S100A10, KLLN, ACOT7, BMAL2, PROCR, MPZL1, PLXNB3, ARL4C, NQO2, KCNMB2, ANK2, ETV1, TRPM2, NNAT, DAB2, ELOVL2, GMPR, CD55, FBN2, PTDSS1, NCALD, PLPP3, ACTG2, FMNL1, WDR1, KCNIP1, GBX2, LRRTM2, CES1, ADAMTS17, ADGRL4, IGF1R, TUBB2A, CYP1B1, WNT4, TRIL, CLEC2D, ALPL, SEPTIN3, BMF, SPON2, CAP2, TBC1D2, AREG, RAP1GAP, ST8SIA4, OPCML, CX3CL1, TNFSF18, DUSP1, LPXN, EMID1, SHISA3, RYR2, MMP11, MAP7D3, AHNAK2, NID2, TMEM178A, SLC19A1, MGAT4A, LYPD1, LUZP2, COTL1, CHST3, EEA1, ARNT2, CTNNB1, SPRED2, CD44, MGST1, ARSJ, ADAP1, KLF6, BTG1, HAP1, ENDOD1, HSD17B2, ADK, GREM1, HEG1, TNIK, LRRC2, NACC2, PSG1, STX11, TRABD2A, VEGFD, GRIP1, CYB5A, PARD6B, SH2D4A, STXBP6, MYO5A, KIF17, UCHL1, RFX3, GLIS1, PRRX2, EIF5A2, NMI, MDFI, GSG1, PCGF5, TSHZ2, CHI3L1, DENND2B, ACTB, RGS6, SMOC2, GPC3, SLC16A7, INSC, RASGRF1, MAB21L2, CTXN1, CYBRD1, RCOR2, GPR150, COLGALT2, CCN4, LRRC56, TMEM200B, OSBPL1A, ITIH3, SRPX2, ADAMTS4, SH2D7, MEX3A, FOSL2, CHL1, POU2F2, ARID5B, ALPK2, ALKAL2, AMY2B, PLCB4, ALDH3B1, LDB2, USP3, CCL11, IL1R1, GFRA2, CAPG, GIPR, MASP1, MANSC1, SORBS3, LY6K, VASH1, BHLHE40, BMP8A, WNT5A, UGCG, PNPLA4, LRP11, CNIH2, WWC2, PCDH7, EPB41L5, COL6A3, NTN4, LAMB4, BBLN, TCTA, CAVIN1, ARHGAP25, FLNA, NPR3, TMEM38A, MYO1F, EPHB6, SLC38A4, APOD, GAS7, HERC4, SLC35D2, ADRA1B, PFKP, ALDH1A1, ANGPTL4, PSD4, SYBU, TNFSF10, HOXB5, ACTC1, ETS2, COL4A5, SYTL4, FERMT2, DERL3, MYL6, RORA, STC1, CCDC80, AP1S3, NCKAP5, GCAT, CHST2, SOX5, FIBCD1, CLTB, MS4A7, FMOD, SEMA3E, DTX1, GALNT18, RCAN2, NTRK3, IGFBP1, P3H2, SLIT3, RAB3B, ADCY4, PTGER1, ZYX, ASPA, C1GALT1, ME1, ISYNA1, ADI1, COL6A1, ENC1, PLPPR4, KDM6B, HPCAL1, SLC7A11, TENM3, PIK3CG, GBP1, LACTB, CALHM5, RASL11A, AKAP12, ANKRD13A, TCF4, SLCO2A1, SOX9, MAP2, CNIH3, PTCH1, ASTN1, SMURF2, SPTB, CCDC121, LYG1, PRDX1, ASGR1, INKA2, DUSP10, IGDCC4, CDC42EP3, PCDH11Y, HMCN2, AK5, FRZB, SLC25A4, RGL2, ADRB2, EPHA7, BTG2, THBD, GDF6, C6orf132, QSOX1, TDRD7, SNX24, RSU1, AMOTL2, ANXA2, TRPC6, CHST11, ANXA8L1, CCBE1, VCAN, BCL2L13, SNTB1, CELF2, METRNL, KCNJ2, RAB37, MAP6D1, ANKRD16, ERMP1, ATP8B1, EGR2, NBPF3, OTULINL, LRRN4CL, KCNK3, TNFSF11, CYTH4, BATF2, ZEB2, MSRB3, TMEM47, TBL1Y, GLP2R, NBL1, FLRT2, GAS6, FHL1, NSG1, HHEX, IVNS1ABP, SH3BP1, TTC39C, VAMP5, TMEM119, CD59, ALCAM, IGF2, SCN7A, MAP3K20, TMOD2, SDK1, NEGR1, COBLL1, CNTNAP3, VANGL2, GPRC5A, LMOD1, N4BP2L1, KCNK5, ADCY3, OXCT1, PDLIM7, NRBP2, CXCR4, PRSS12, SYNPO2, BST1, NKX3-2, APOL2, KLF9, DNAJC12, ARMC9, KLHL4, SERPINB9, LRP4, ROCK2, SH3PXD2B, RND3, LAMA3, LDAF1, NPC1, RIPOR3, STAR, PHLDB2, MAMDC4, ARHGAP32, MYPN, SMOC1, CYS1, ODAD4, CRIM1, SERPING1, GDNF, CABP1, ARHGAP23, ABHD17C, TIPARP, COL6A2, CCN2, CNN1, ZNF521, OSGIN1, PPP1CC, NECTIN3, SLITRK6, SLC44A2, SYNGR2, TET3, MARVELD2, PIEZO2, BRINP2, TJP2, TXNRD1, NT5C2, CH25H, TSPAN14, IGFBP2, MDGA2, HAS2, ANGPT2, CTTNBP2, SLCO3A1, TFR2, KRT17, EDA2R, TNFSF15, CDCP1, ASPHD1, WDR54, ZSWIM5, PMEPA1, RASL12, JUNB, CHST1, POLR2L, PTPRE, TUBA4A, BANK1, CST2, C12orf75, KDM5B, SWAP70, ENOX1, ACKR3, CAMK1D, SECTM1, ACE, MITF, AMPD3, STBD1, BAMBI, RAB11FIP1, CNTFR, EXOC6, SLC27A6, CACNA2D1, LRRC15, LTBP4, PPME1, FKBP10, CACNA1G, SVIP, GEM, MCAM, ANXA3, MEAK7, GPR17, C2CD4C, GPX3, WDR27, XPO6, ANKRD1, KREMEN1, SGTB, KCNS3, DRC11, GPSM3, DACH1, SH3TC1, ACSS2, ATP8A2, VEGFA, GRID1, RAC2, SOX6, SPAG4, EHD1, TMEM92, ADGRE2, APOE, PTPN14, PDZD2, EXOC6B, IL13RA2, ADAMTSL5, EFEMP1, ACER3, RAB30, PDE2A, CLDN11, SAMD4A, GADD45B, KAZN, TAFA5, COL7A1, LLGL2, TANGO6, CXCL10, CBR3, GDF15, GSR, LAMC3, DDHD1, TEAD4, AEBP1, LBH, DENND5B, DNALI1, CPM, FUCA1, TRIM47, SLC12A8, PARVA, ENPP4, CST1, MUSK, FXYD2, MAOA, HSPA2, ACTA2, EMILIN1, SH3TC2, PRPS1, TMEM132C, LRIG1, ID3, TAOK3, FBXL22, ECE1, NCEH1, SETBP1, PIEZO1, IRS2, PFKFB4, CFTR, GRIK2, CFL2, SPRY1, PTEN, SERPINB2, EIF4E3, PCDH17, CYTL1, VWA5A, UCN2, FAIM2, NTNG2, DPP4, C1orf115, AIFM2, GALNT3, ADCY7, MED12L, IFIT2, ITSN1, SALL4, ITGA10, NCAM2, FSTL1, MME, HS3ST5, PTP4A3, PTGDR2, OSR2, FZD10, ANKRD50, TMEM132B, SERPINF1, KIAA1217, MMP10, B4GALNT4, FXYD6, IL32, DNM1, DUSP4, TTC9, RAP1GDS1, NR5A2, GLI1, SHC2, HACE1, ACACB, PRXL2C, PAWR, GGT5, PPA1, FMN2, NCAM1, RRAS2, FOXQ1, SCUBE1, ADAMTS1, CORO1C, SEL1L3, HEBP1, LPP, OBSCN, AHNAK, TMEM132A, SP5, DSE, TBC1D2B, EFCC1, CNTNAP3B, ACTN4, TMEM65, ARAP3, PDLIM5, HERC6, NLGN1, EHD2, SLIT2, BBC3, ISLR2, ELOVL1, F3, ZNF804A, ARHGAP22, TIAM1, ARHGEF37, EPHA5, ADAMTS2, JUP, CSRP1, SGMS2, NOS1AP, RBM3, COL4A6, BRIX1, HACD1, INSYN1, UNC5D, FGD4, PDGFRA, RFTN1, IL1B, CASZ1, MYCN, VAV2, TMEM43, SLC51B, PBXIP1, PMP22, FGF5, SLC2A5, LASP1, TFPI2, CACNA2D3, MMP1, PLEKHG1, SLC46A3, RHOBTB3, PAG1, FZD4, BCL2L11, COLEC12, TPM1, VEGFC, IFIT3, MYL9, SEMA3F, LMO2, VSIR, LRP2BP, LFNG, APBA1, KCNQ3, RTN1, C3, PPFIA4, TGFB1, C14orf132, MFAP4, GNG2, SLCO4A1, STRA6, SDK2, SH3RF2, SORT1, FBLN5, PRSS35, SNCAIP, SEMA6A, MYL12A, ID4, NDNF, DSTN, PAQR5, ZAP70, TMEM100, TBX3, GFRA1, EDNRB, NRGN, DLL1, ADGRG6, GALNT13, ELL2, THSD4, TREM1, AGT, CCDC170, RGS17, C1orf21, HERC3, HMCN1, ARL6IP5, IQGAP2, POPDC3, ARHGEF6, TPM2, CFAP92, GREM2, PCDH12, FGFR4, BNC1, COL21A1, LOXL4, KCND3, ID2, CHRNA1, MYO1B, UNC5B, MYL12B, INSYN2A, LAMC1, PXK, ADGRD1, COL14A1, KCNE3, DSEL, FADS3, AGTR1, HERC5, CCN1, TNXB, TMTC4, SPOCD1, CASP4, NMT2, INHBB, TP53INP2, MTARC1, APELA, TRHDE, PCYT2, TEAD1, ADGRG1, PSG5, SVIL, NT5E, FGL2, MAP2K3, LRRTM1, CORO2B, CD24, TGFB2, FAM124A, LNX1, SLC44A3, CADM4, ZBTB46, PHACTR2, ENHO, GNG11, FNDC1, FAM89A, CRISPLD1, ANKRD29, PROX1, N4BP3, EHD3, ZEB1

Column: mmc5.xlsx-Fold_10_0-Genes_ENSEMBL
Caption: were significantly modulated in mesenchymal cells put in contact with the mouse jejunal enteroids (**Supplementary Table 5**)  Supplementary Table 5
Genes (387): TNFSF11, TNFSF10, FAM124A, LAMA3, C2CD4C, TESC, VEGFA, POU2F2, APOD, INHBE, GREM1, NCALD, CHL1, RCAN2, PTCHD1, LRRN4CL, BMPER, TXNRD1, ZSWIM5, COLGALT2, C3, LFNG, ABCC3, ADRA1B, RASL12, ITIH3, FNDC1, GDF6, PMP22, GALNT13, CYS1, SPTB, SERPINF1, RAB3B, OLR1, NQO1, P3H2, HACD1, TMEM132C, ELN, HPGD, TSPAN33, SLCO4A1, TNXB, COL6A2, ALPL, LEF1, SLC16A14, NAV3, IL6R, SDK2, GEM, ADAP1, TGFB2, GDNF, MARCHF4, THSD7A, PLCB4, ADAMTS1, LRP4, CYSLTR1, CILP, ANGPTL4, C1QL1, AREG, ADGRE2, STC1, CEMIP, TLE6, DDAH1, CNTFR, ALKAL2, CHST11, MGAT4A, NAV2, RBM24, SYNC, ADAMTS2, PTPRO, TMEM52B, ITGA10, SPRY1, PTGER1, LRRC2, TPM1, EPHA7, MGST1, CTSS, STRA6, MMP1, NTRK3, SCN9A, ALDH1A1, TRIM58, PLEKHG1, SSTR1, BMP3, KBTBD11, KREMEN1, COL21A1, OLFML2B, CST2, SALL4, GBX2, MTUS1, NRG1, ATP8B1, ADAMTS19, MYL9, MYCN, HR, SLC51B, ADRB2, LAMC3, LIMS2, GPRC5A, ZP1, GCNT4, GDF15, NDNF, GADD45G, INHBB, ATOH8, DTX1, GREB1L, TAGLN, COL7A1, GALNT15, CH25H, APELA, SH2D7, SHISA3, CA2, KCNN3, FMN2, LRRN3, SLIT3, DPP4, BRINP2, CHI3L1, ZAP70, CYTL1, KRT17, HAP1, A2M, RASL11A, APOL4, AGTR1, TRABD2A, SH2D5, VEGFC, PDE2A, TMOD1, LAYN, TNFSF18, MTCL1, PTGDR2, AGT, CCBE1, VASH2, STXBP6, MMP11, CLCA1, GREM2, ISLR, PDZD2, PSG1, PPARG, CD14, SP5, COL28A1, GREB1, HTRA3, NDST4, EFEMP1, FZD10, LEFTY1, SLCO2A1, NT5E, MAP2K6, GLP2R, CYTH4, NPR3, TBL1Y, LRATD2, CRIM1, BAMBI, HS6ST2, DUSP6, GFRA2, CNIH3, ANO4, TNFSF15, PCDH11Y, CHST15, STAR, NFASC, ADARB1, THBS1, NR5A2, FOXQ1, MFAP2, SLC44A3, CACNA1G, NABP1, KAZN, KCNK5, SH2D4A, RSPO3, MMP10, ADAMTS5, ANXA1, EGR2, PLPPR4, DERL3, LMOD1, COL4A6, ANXA8L1, TRPM2, JPH2, CBLN2, PREX1, LAMA5, ALDH1A3, C22orf31, C1orf198, HMCN2, MYBPC2, BMP4, PTCHD4, KCNIP1, SGMS2, ADGRF5, CNTN3, KIF17, WFDC1, ICOSLG, DMKN, IGFBP1, C1QTNF7, HSPB7, IL1B, UCN2, CST1, GGT5, SLC38A4, NCAM2, ANKRD1, ANK2, MYPN, RCOR2, CADM4, CLDN11, HRH1, GPR39, CHRM2, DAB2, FGL2, ALPK2, PLA2G4C, ENPP4, CHST1, LUZP2, LRRTM1, ID4, NNAT, KCNQ3, PLCB1, VEGFD, CCN1, FGF5, FLRT2, TRPC6, HSD17B2, RGS17, RAB11FIP1, LYPD1, TREM1, TMOD2, DCN, FXYD2, PLPP3, EFCC1, CYB5A, RARB, ASTN1, SPOCD1, THBD, COBLL1, KCNK3, CYP1B1, TMEM158, SMIM31, PCDH9, ID1, CHRNA1, SLC2A5, CORO2B, CARMIL1, GPX3, CFAP92, CCL11, IL18R1, NOTUM, NKX3-2, CABP1, CRYAB, CXCR4, VGLL3, ZBTB46, COL4A5, DNM1, KCNK17, TMEM178A, EGLN3, MASP1, PSG5, SMIM43, AK4, C6orf132, STK32B, CSGALNACT1, GNG2, SERPINB2, BST1, AKAP6, SMOC2, ELOVL2, GALNT3, SCN7A, CXCL10, SNTB1, SECTM1, PPFIA4, STX11, CHRM3, ADGRG6, C11orf96, HSPB6, CNN1, MME, IL18RAP, OPCML, PTPRE, SCUBE1, BAIAP3, HSD17B6, ADGRD1, PTGDS, OSGIN1, SLC12A8, PCDH17, ENHO, PCDH7, BMP7, DLL1, DOC2B, TMEM100, SOX9, DSEL, ELFN2, ABCG1, ACTA2, ADCY7, PLAT, SLC7A11, LOC102723996, CDH2, SORCS2, SLC27A6, EFCAB12, WNT4, SMOC1, LMO2, ANO1, ACTC1, PCDH12, ISLR2, SYBU, ALDH1A2, TRIL, HAS2, INSC, IRS2, LCP2, SMAD9, ACTG2

Column: mmc5.xlsx-Fold_10_0-Genes_SYMBOL
Caption: were significantly modulated in mesenchymal cells put in contact with the mouse jejunal enteroids (**Supplementary Table 5**)  Supplementary Table 5
Genes (388): LRATD2, RASL12, EPHA7, SLC16A14, TMOD1, WFDC1, SPTB, CYB5A, CHST1, DUSP6, HSPB7, MTUS1, DCN, FAM124A, RCOR2, GREB1, IL6R, TREM1, EGLN3, CHRNA1, CNTN3, FNDC1, ADGRE2, CYS1, COL28A1, ICOSLG, VASH2, ID4, IL1B, HAS2, EFEMP1, C1orf198, SORCS2, ZAP70, DERL3, GGT5, CNTFR, NT5E, BST1, SNTB1, PCDH17, SLC12A8, CHST11, CILP, PDZD2, SLIT3, PTGER1, TMEM52B, MMP1, PLCB4, NBL1, DTX1, MYBPC2, ELOVL2, ID1, ZBTB46, NCALD, CHRM3, LAYN, SCN9A, C2CD4C, SALL4, FZD10, SLC44A3, CXCL10, RARB, MAP2K6, IL18R1, HSPB6, ANO1, TRABD2A, MME, TAGLN, NKX3-2, CRYAB, SH2D5, C22orf31, STK32B, PTGDS, SMIM31, COL6A2, ATP8B1, CCL11, SLC51B, COL4A6, SP5, IL18RAP, MASP1, TNFSF15, GADD45G, HAP1, ADCY7, GNG2, PTPRO, CH25H, AGT, AK4, SYBU, TMOD2, ABCC3, LAMA5, ADAMTS1, KBTBD11, PTCHD1, CHL1, DNM1, EGR2, GEM, CLCA1, ADRB2, FLRT2, COL21A1, GPR39, JPH2, VGLL3, KREMEN1, RAB3B, LIMS2, NNAT, MFAP2, CFAP92, HS6ST2, SHISA3, LCP2, LRRN4CL, CNN1, WNT4, UCN2, ADARB1, CCBE1, CRIM1, AREG, HTRA3, STRA6, EFCAB12, BMP4, OLR1, CXCR4, GREM2, AKAP6, PLA2G4C, ISLR2, TRIM58, LEF1, NDST4, ANXA1, TLE6, BRINP2, HRH1, DPP4, MMP10, LRP4, C1QTNF7, GDF6, SECTM1, ALDH1A3, LEFTY1, CYTL1, COBLL1, LRRC2, MYL9, ADGRG6, STXBP6, TPM1, KCNIP1, ACTC1, ALDH1A1, ANO4, NFASC, ZP1, DOC2B, CD14, GFRA2, KCNN3, NAV3, SMOC1, CTSS, CYSLTR1, PLCB1, P3H2, ELN, INSC, VEGFD, MTCL1, ENHO, PLPP3, HPGD, FOXQ1, PSG1, ADRA1B, LYPD1, BMP7, RGS17, EFCC1, ADAMTS19, MYPN, VEGFC, ASTN1, SLC7A11, COL4A5, TRPM2, SMIM43, A2M, RASL11A, HACD1, CARMIL1, CSGALNACT1, LFNG, APOD, TMEM132C, HSD17B6, DLL1, STX11, SYNC, MMP11, BMPER, GREM1, GALNT13, BAMBI, HSD17B2, INHBB, SCUBE1, ABCG1, TMEM100, SMAD9, SERPINB2, GDNF, ADGRF5, ADAMTS2, ANKRD1, ITIH3, SLC27A6, ADAMTS5, SOX9, ELFN2, TXNRD1, MARCHF4, OSGIN1, FGF5, APELA, SGMS2, CORO2B, ISLR, PPARG, ADAP1, STC1, ALPL, SSTR1, ANGPTL4, NRG1, PTCHD4, LRRN3, NOTUM, PLPPR4, ANK2, MGAT4A, DSEL, CST1, PMP22, ATOH8, FXYD2, TMEM178A, SERPINF1, LAMA3, CYP1B1, LRRTM1, TNFSF11, VEGFA, DAB2, COLGALT2, COL7A1, TBL1Y, GPX3, SH2D4A, NTRK3, MGST1, CCN1, APOL4, TRIL, TESC, PSG5, SLC2A5, NPR3, GCNT4, GPRC5A, NAV2, PLAT, CLDN11, AGTR1, TNFSF10, STAR, CDH2, SH2D7, THBS1, FGL2, SMOC2, KCNQ3, ADGRD1, GBX2, PLEKHG1, OPCML, THBD, PTGDR2, GALNT15, POU2F2, ANXA8L1, CNIH3, BMP3, SCN7A, C3, TMEM158, KRT17, IGFBP1, LUZP2, PDE2A, PCDH9, PTPRE, ALPK2, PCDH7, LMO2, TSPAN33, GLP2R, PCDH11Y, GREB1L, ACTG2, GDF15, KCNK5, SLCO4A1, PPFIA4, CBLN2, C1QL1, CADM4, IRS2, CACNA1G, SDK2, ENPP4, TRPC6, DMKN, GALNT3, SLC38A4, NABP1, BAIAP3, OLFML2B, CYTH4, ALKAL2, PREX1, KIF17, SLCO2A1, LMOD1, RCAN2, HR, NDNF, RAB11FIP1, CABP1, KCNK3, CHRM2, ALDH1A2, LAMC3, CHI3L1, SPOCD1, CEMIP, NR5A2, TNXB, TGFB2, INHBE, FMN2, RBM24, LOC102723996, KCNK17, ITGA10, NQO1, CST2, PCDH12, SPRY1, KAZN, NCAM2, ZSWIM5, CHST15, C11orf96, DDAH1, HMCN2, TNFSF18, MYCN, CA2, THSD7A, ACTA2, RSPO3, C6orf132

Column: mmc5.xlsx-Mesenchymal_markers-Gene_symbol
Caption: were significantly modulated in mesenchymal cells put in contact with the mouse jejunal enteroids (**Supplementary Table 5**)  Supplementary Table 5
Genes (22): RSPO2, PDGFRA, WNT2B, RSPO3, GREM1, BMP4, VIM, BMP5, BMP7, MYH11, ACTA2, SFRP1, CSPG4, CHRD, DKK3, DES, FRZB, WNT5A, BMP2, WNT4, FOXL1, GLI1
